Paper: PMC3443446 (part 2 of 2)
Gene lists read by software from the paper's tables and supplementary files (Rummagene). Names were converted to human gene symbols, whatever the organism studied; row order is not kept.

Column: 1471-2164-13-190-S1.xls-setE-GeneID
Genes (189): SMAP1 TRIP13 TNFSF15 TNFRSF10A METTL21A SRFBP1 CEBPG LMOD3 ZNF577 WDR82 MORC2 HSD17B6 HECTD2 KCTD20 PCNA LRRCC1 TCF20 PHF20L1 MUC1 TMEM17 TRPC6 EIF1AX CHAF1B C3orf52 SLC33A1 RALY EIF5 DCAF12 GTF2H1 PAN3 SPA17 RFC3 H6PD MED6 TBC1D24 MIX23 WDHD1 GTF3C4 WDR89 HOXA6 ZNF394 RPL17 HOXD13 G6PC3 EIF1 PPP6R3 YY1AP1 COA8 DOCK1 SCN4B SUGP2 RPL7A ZNF646 MXD1 ARHGEF5 ZSWIM8 FAM133B GRIPAP1 XRCC2 ATP5F1D ACTRT1 TDRD1 PCDHGB6 BUB1 UBL4A PTPRA STAG2 OSBP CLK2 NDUFAF5 RHNO1 SEMA7A MGAT4B SLC2A1 ARHGEF1 TRIM52 MYO9A ZBTB20 KIAA0408 UGGT1 SHROOM4 ZNF395 RRM2 PSMG1 FUT2 ALG1 MCM10 FERMT3 FAM219B CCNO LLPH ALDH1B1 KCNS1 COQ6 SKP2 CHEK1 RBPMS ZNF483 VAV3 SPSB1 ZNF549 CD36 CXorf38 BLZF1 MYO3B GALNT3 MVB12B SCAPER ALAS1 PATJ SPMAP2 SERPING1 PHAX BHLHE41 HMGB2 WFDC1 MPP1 MADD IL1RAP CCDC25 INSM1 SPRY2 KPNA2 QDPR MND1 GALNS RASSF9 ITPKC EIF3L HARBI1 CYREN ZNF706 CPM IRF2BP2 PEDS1-UBE2V1 STARD4 PRKX NRIP3 TRIM13 PPP1R3F TAOK1 KIF1B ENAH NDC80 VRK1 SORT1 RAD51C PTPN21 BCS1L NCAM1 EXO5 BARD1 OIP5 ATAD2 SNAP25 PAK2 LRR1 HNMT ITGA10 CERS2 MTMR12 TERF1 RPL26L1 MYL9 ANKRD44 UBA52 CSNK2A1 IL33R MECR ZNF451 CYP4B1 DNAJB6 SNRPD3 UBE2T BRCA1 BCCIP CDKN1A USP2 PPFIBP2 PCDH10 GTPBP8 FKBP4 VWCE AMMECR1 IARS2 CDC25A PPFIA4 ERI1 TAS2R38

Column: 1471-2164-13-190-S1.xls-setF-GeneID
Genes (894): PTGES2 ZMYND8 MCRS1 UBE2L6 DNAJB9 TMEM177 BHLHE41 ZNF404 MXRA5 SSTR2 ARID3A TFIP11 EXO1 SFN RCAN1 HMGA2 TCN1 PITPNB CNIH3 XKR6 YWHAH ASF1B VAV2 ERO1A TOR1A BLOC1S1 UBE2C LARP1B PIR DHRS4 HMGB2 BRD9 ARL6IP4 WDFY3 SNRPA ST3GAL1 CCDC77 IPO5 PTTG1IP RAB8B MUC1 TRIM6 GBE1 METTL5 RFC5 ZC3HC1 SNRNP25 METTL21A ANXA11 ULBP1 XYLT2 MAP6D1 RABGGTB STMN1 MAPK8IP2 E2F6 IARS2 IFI35 NDUFS2 BCL7C RPL9 TSR2 NR4A3 SIRPA RELN ZNF175 MAMLD1 SMAP1 FASTKD3 PYM1 RFX7 DEPDC7 SLC19A3 CEP55 GRIA3 ALDH3B1 SNX21 A4GALT ESPNL PLEKHG5 LOXL1 IL18R1 OGT SLC27A5 ZBTB21 NAXE GLIS3 ANKZF1 DLGAP5 DYNC2I2 ACAT1 CCNB2 BTN2A1 HAS2 FAM167A RBM10 OSR1 SLC16A6 SOCS2 HNRNPA0 MRPL35 C1orf53 ALAS1 TMEM175 TMEM17 RPS6KA2 ZNF395 NEDD4L RPS4X ANKRD12 STX4 FAM234A LPAR6 CAMSAP1 RILPL2 GDF15 NANP AUNIP WNT2 AIFM1 MECR KDM4D KIF11 PLK4 IRAK3 SMARCD2 CEMIP PRELID3B SSBP1 FUS RSBN1 CRBN ANKFN1 CYB5B IL6 TP53BP2 RANGRF RALGAPB ADORA2B HOXD12 DLL1 CD36 PCDH10 CTPS2 ZNF304 HARBI1 ITPRIP IL33R MND1 GABBR2 RTCA FYN PELI2 PSMG2 PIGG CDKN1A COPS8 ACKR3 DIS3L2 GALNT3 RPL35 TNFRSF10B ASNS IGFBP5 TTC39C PDLIM7 JUN RNF19A ARHGEF9 TBC1D3G COMMD4 CASK SEZ6L2 FAM3A CCNB1 MAGOH PANX1 HOXC6 CYP26A1 SLC9D1 ARRDC2 BUB1 TMPRSS11B TDRD1 ISG15 MCM4 TACC3 FAAP24 RFC3 FOXO1 TCEAL3 LSM2 KCNE4 ZFP82 CCNG2 EDA2R ANAPC15 CDC16 PRIM1 KIAA0408 VPS37D PLPP1 UTP25 ENAH OAS2 LAYN SRRT PDHA1 PDE5A ZNF18 TUT4 RAD51C SLC2A12 CFH ZBTB45 DNAJB6 ETF1 ETS2 RUNX1 SSBP3 ELK1 OIP5 SVBP TFPI WBP1L BMP4 LY6E MAPK10 FGFR1 TPX2 RAD51AP1 FXYD1 TSR1 MTHFD2 XBP1 SNRNP200 ESS2 CCL20 PPARA UBE2T STAT5B GIPC1 RBM4 AKR1C2 DCAF6 RNF38 NPDC1 INTS6 RAB30 CBLB ERAL1 COL23A1 OSBP MTMR12 NASP GRIPAP1 EEF1AKMT1 E2F2 SRGAP3 SELENOS MOCS1 PTPN12 HSD17B6 NQO1 MRPS18B SAMD9 SUPV3L1 CYREN PLEKHO2 CPED1 SLC35E3 SEC11C BDKRB1 YJU2 GNRH1 PSME3 PITRM1 GINS3 FGF7 FHOD1 U2AF1 TMEM26 ARHGAP24 ITGAE CDT1 USP33 RPIA GFPT2 TYW3 FLRT2 NRCAM YWHAE COQ8A KXD1 KLHL25 MCM10 GARNL3 CPD THUMPD2 SOD2 UNC45A GRB10 SLC2A1 GPAM TNFRSF10D TMOD3 BNIP5 KIR2DS4 TFB1M AKR1C3 SATB2 LSMEM1 RNASEL GABARAPL1 MMP2 RBFOX2 PATJ MPZL1 HNMT CHST7 TRIB1 OLFM2 MKKS GBF1 RASIP1 ATP6V0E1 SUOX FHOD3 SHROOM4 UBE2D4 APCDD1 GRHPR TTK SLC2A5 PAQR4 PSMC3IP RFX1 BDKRB2 IGFBP3 RNF213 OTUD4 MRPL58 RIOK3 CSNK1E PHAX PDE4D PTPN23 BACH1 DDIAS RPL26L1 FUBP3 LOXL3 DUSP19 ZNF337 LRCH2 SNAP25 ALDOA TPST2 BTNL2 RB1 RNF44 NCAPG CDK8 PCLAF EFNB2 SMIM29 PSMC5 ZNF423 STEAP2 FAN1 FAM111B COPG2 TAF9 INTS10 RAP1GAP ARHGAP28 USP5 IER3 RMI2 PPP1R3F CASP9 RHOJ VLDLR RPL4 B4GALT3 IARS1 PYROXD2 ATP11B CKAP2L NR4A2 WDR25 MCM2 AHCTF1 CNPY4 FZD4 PKP4 DOCK1 PARK7 SELENBP1 BET1 KDM5B SGIP1 CDK13 CSTF3 SLC16A10 SNRNP70 EIF3F USP30 TGFB1I1 PAF1 POP5 ISM2 AMMECR1L FGF2 BNIP3 ADH1B VCL SLC30A3 BPNT2 SAAL1 SERINC3 BLOC1S2 IL17D CDK2 IL17RB CDC25A F12 AFF3 INO80E PARP2 HAPSTR1 RSL1D1 RAB4A SIAH2 POFUT1 MAML1 PRKX ANXA5 KLK13 BRCA1 P2RX3 TGIF1 KNTC1 CYB561 EPS8L1 MDM4 NME4 MYO3B TMEM141 MGAT2 DNMT1 AFAP1 DMPK MARF1 POLR3D WDHD1 SBF2 NOX4 TAF1C ERCC6L LMNB1 C3orf52 FANCG UIMC1 MAP3K4 STOML1 EIF1 S100A2 NDRG3 NRP1 SUN1 SRGN MCM7 BASP1 CDIP1 ZNF428 MAN1C1 CAV2 C14orf119 KCNJ8 FNDC3A IKBIP LMCD1 NUP35 HSPA12B DIS3L KMT2E LNX2 EML1 PLIN2 PFAS USP46 CCNE2 CD2BP2 CUL4B ARHGAP11A NFIL3 CYP4B1 CDKN3 PFKM NR2C2AP CD320 ZNF142 MAP4K4 DTL EREG PBK CARD10 MED16 GRK5 ANTXR1 CYP1B1 KIF24 NIN BLTP2 MUC4 KLC3 ARHGEF1 ZC3H3 PSMA1 HOXD13 TBX3 CAMK2D RFTN1 KIF18A TP53INP1 UST PCNX1 HDAC9 PITPNC1 POLD1 SYF2 SNRPC MDC1 CKS1B ZMAT3 COLGALT1 CDC25B VKORC1L1 EPHA4 SNX25 FUT4 CRISPLD2 MCM5 ZNF230 MAP1A KIFC1 ACVR1 ERI1 SERPING1 EDNRB RPL21 DIAPH1 G6PC3 DLX1 ARSG APP CASP4 OSBPL3 MSH5 AFAP1L1 BUB1B CDC20 FRMD4A MEDAG S100A16 NAMPT PTGES CENPK SERP1 SYT7 WIPI1 MXI1 AUH TKFC FAM234B NRSN2 FBXO32 LARS1 JMJD6 CUX1 CD248 APMAP SAMHD1 ITGB6 TRPV2 C5 ZBTB20 EFCAB3 C2CD4B SPMAP2 SLC33A1 SMIM3 ANKRD44 LMTK3 PTPRM MUTYH TH LONRF1 RPL39L ATAD2 SERTAD2 TMEM167B PPME1 PDCL QDPR SYNC STX5 GINS2 CLASRP IRF2BP2 IFI6 SIGLEC8 GRINA SUGP1 TDP1 TRIM9 BCL2L13 RYK TMEM119 CDCA2 SIGMAR1 DHRS9 RUNX2 VWCE TEK EGLN1 CEP112 ACVR2A HERC4 RRM2 ZNF211 SLC27A6 GOLGA4 H2AX EIF2A CDCA8 PLOD2 SLF1 MCM3 STK39 DNER SPATA18 GK GTF2E2 ENPP2 FHL2 FAM117B FGR AIG1 DNAL1 C18orf54 CDC7 DSN1 ARSA TBL2 ACSL4 WDFY1 POPDC1 KDELR2 CPB2 DCTPP1 WFS1 SEH1L TTC4 BRD1 TAP2 SOX15 NUMA1 MORC2 TTC7B STX2 PARP1 NGLY1 GPT2 CRY1 COL24A1 TIGAR ATP2A2 ADCK1 FAM13A P4HA1 ACTRT1 BEX3 CSNK1G2 SESN1 UBC TK1 AVIL CERS5 PNISR ANKRD10 TEAD2 BLZF1 CHST10 CA12 DDX49 PARPBP KCTD18 MELK EEF1AKMT3 COQ3 MNS1 FOXO4 MYO18A JAM2 MIEF1 SIK2 GATAD1 ZNF483 DUT SLC25A12 ZNF26 KPNA2 KLK12 TRIM33 WDR89 PSMF1 IP6K2 DHFR CCNA2 SPOCK1 MCM6 CLDND1 COQ8B LRRC45 MIX23 INSIG2 FAM219B CDC45 ENSA NTHL1 LDB2 CHAF1B STAT3 PDE3B IL11 SERPINB4 MAD2L1 THBS2 NUSAP1 RSPO3 LURAP1L TNFRSF11B ABITRAM SLC25A3 IL13RA2 AGPAT1 SLC37A3 SPA17 PRTFDC1 KDELR3 ZNF629 RFC4 MORC4 VEGFA SERPINB11 GOLGA8B TBX18 HMMR OSBPL11 AKAP10 RUNX1T1 ADH1A TRIP13 MTHFD1L PRC1 CNOT12 ALDH1B1 RIMKLB BMP6 RAET1G TAF2 MKLN1 FEN1 TRAK1 ASPM CSNK1G3 SLC2A13 STC1 RMI1 CREB3L2 SGPL1 ELK3 CHTF18 PAG1 SPTY2D1 PHF10 PITX1 CHST15 DACT1 POMGNT2 CCDC8 CCNL1 ADPRM ADH4 UBAP2L CDON SPATA7 FAM107B MAB21L4 PEMT DHCR24 G0S2 MDM2 SLC15A3 FBLN2 PLEKHG4 DBNDD1 TJAP1 RNF217 FAM50B FCAR SLX4 MRPS34 ALDH16A1 ZDHHC14 RASL11B HSD17B1 ALPK2 CDCA5 RHOT1 SAP130 LRR1 SETBP1 ZWINT CBX5 MFAP1 LIPT1 HNRNPDL DENND3 BCS1L PID1 ORC1 C5orf24 IVNS1ABP RAD51 FST BIRC5 CIART IFI44 P4HA2 EGFL7 ZNF69 SH3GLB1 SRPX CORO1B SPIRE2 CISD1 NLRP3 NDC80 RALGAPA2 POLQ EEF1B2 AURKB TMEM51 ACOX2 HNRNPU RNF214 PIMREG SARS2 PPFIA4 LRFN5 POLE2 BTF3L4 ATP6V0A2 PGM2L1 HSPBAP1 ACTN4 ITGA10 RNF144B OSR2 TIMELESS VRK1 RPP25L JARID2 PTGS2 DCP1A LACTB EDNRA UBL7 CXCL12 IFFO1 C1QTNF6 TOMM20 ARF4 FOXM1 CHEK1 CAD PPIH DRAM1 ANLN FANCD2 BARD1

Column: 1471-2164-13-190-S1.xls-setG-GeneID
Genes (652): SPTY2D1 ITM2C DNASE1L1 MYCBP2 PDLIM4 ZNF641 PRMT6 ADH1B STARD7 GALC CDC25C NCAPG PRIM1 DTNA OLFML3 CDH11 TXNL4A VGLL3 PTCD2 FKBP1A ARSG RXYLT1 PELI2 DSTN PPFIBP2 PARP1 GFOD2 EFHD1 SLC26A6 ADAMTS1 TSHZ1 STX4 ARSK RACGAP1 LIX1L PEG10 OIP5 ZRSR2 UBL4A SYNE2 FOS OLFML1 NR2C2AP CEP19 TDRD1 HDHD5 GTPBP8 CSTA CDC25B ARPC4 SLC25A43 IL13RA2 PKIG NEDD4L COL11A1 BUB1 EID2B VPS37D ATXN1 PPME1 RPL17 SLAMF9 FBXW7 BLMH GNRH1 TSEN34 SPHK1 ZSWIM4 OR2A14 ARHGAP22 IFT74 NCAPD2 UBE2E2 C4orf33 SLC25A14 UBXN2A DBR1 SPMAP2 NDRG1 TRIM8 GYG1 ZNF337 VEGFA BRD9 TOMM22 MON1B DBN1 CENPA TAF1D ODF4 EIF1AX TRAPPC2L CAT IDH1 AMOT NDC80 GJB3 ATRN PLAUR ZNF549 ST3GAL3 NUDC DHX37 SEC22C SPSB1 PAQR4 CDCA3 CYP4B1 CDCA2 IL4R SERTAD3 ZNF787 TNFRSF1B EPHX1 BMS1 DPYSL4 ZNF500 DPAGT1 ARHGEF9 TMED4 KCTD10 PDIK1L C2CD4B RAP1GAP CERS5 CDKN3 SLC2A12 NUDCD2 PANK3 CENPM TMEM200A RAB3IP GRK4 PPP2R5B UBE2C PARK7 ATP8B4 WIPF1 ANGEL2 KIDINS220 GOSR2 RAB17 XPC SOCS4 CREBBP EBAG9 ANTXR1 RBFOX2 COA8 P2RY11 HMGN4 NEK2 TRMT1 NGLY1 PNMA2 TMEM14B TTK EIF2B5 LIG3 ANLN KLK12 STOML2 VWCE PDIA5 BTN2A1 INO80 SORBS1 HSPA2 USP48 MED16 TPX2 POLDIP3 ADORA2A IL15 SCAF4 CD2BP2 TOM1 SP5 GPRC5A KIF4A TRIM69 PLEKHA5 SCO1 METTL21A RAB40B MCM3AP GLB1 IL24 HOXA5 CCL20 IGFBP3 NUSAP1 GRAMD1A ATP1B3 PLPP1 PIMREG DNM1L GLRB FAIM EIF3D CKAP2L ERAP2 PPP1R3F CDCA8 FMO4 CASP6 DOCK5 WDR82 CHAF1B VAV2 ELK1 PPP3CC ABHD2 EIF6 TGIF2 SNTB2 FADS2 ILRUN FAM110B LXN AP1S1 KIF23 SVEP1 CTSL PUS3 PSMG2 PGF TRIM52 HAS2 P3H2 RAB11FIP5 LIPT1 TUBA1C OSBPL11 RPP25L G0S2 SLC26A11 SLC7A11 PKN2 CHEK1 KIF11 COL3A1 PPHLN1 NINJ1 EEF1AKMT3 UNC45A UGGT1 SNRPB SETBP1 PIK3CA UPF3A SDSL COL15A1 EXTL2 SYNC TCF20 ZNF706 RMI2 YY1AP1 RAB20 MEDAG SQOR HS3ST2 APOBEC3B DLGAP5 ENO2 LSS ACADVL TMED10 CXorf38 TOMM34 DACT1 MECR SLC2A10 GRK5 BBX HNRNPC HJURP PARPBP SMAP2 MYLK UAP1 SLC20A1 POLR3D LYRM4 CFHR2 RPUSD4 LZTS2 SNRPD3 CYB5R2 TRIM9 ZMIZ2 MED29 OSBPL3 AMPH AURKB LIAS ZBTB45 CHD1L C19orf12 PTGES2 SYTL2 SLC19A3 DNAJA1 YWHAH XPNPEP1 H6PD CCDC25 HGS RPL35 PRSS53 RHOJ IL1RAP RAD23B S100A2 NSL1 TMEM141 GID8 MNS1 PTGES ZNF750 MMP7 TRPC4AP PRKRIP1 WFDC1 PCNA DLL1 TPD52L2 GSDMB A4GALT IL33R CNIH3 INHBB GAB2 POGLUT3 ANKZF1 LAPTM4B ZCWPW1 F11R NHLRC3 TBC1D24 PRDM8 EXT2 MIMS2 SLC8B1 MED6 CEP250 FZD2 BCCIP EGLN2 SMC4 ITPRIP SSX2IP IL1R2 ZBTB20 ZNF653 ZNF230 RBM33 RNASEH1 PRSS23 GALNS TBX18 NPTX2 CENPF SLC35A2 GTPBP6 SCML1 SEPHS1 RPS6KA2 VCAN HOXA10 TCF4 FAM171A1 ASB7 NKAPD1 FEZ1 GALK2 SMPDL3A CD276 SNU13 MSH5 PREB POMGNT2 NUDT6 CLK2 ZNF684 FAM219A GRHPR FERMT3 POMZP3 SH3KBP1 CDK20 TCF12 TICAM1 TMEM89 HSPA12A GRB10 ANKMY2 KIF20A CASP1 UGT1A6 FAM217B ERH INSIG2 PAPLN ZDHHC9 AP3M1 ZGPAT ATF5 STIL KIF15 AAMP DPT SLC25A26 NUP35 ZFHX4 MEPCE SRSF12 IL1RN ARAP3 CENPK USP2 PSMD4 RASSF9 SAMD14 ANTXR2 DOP1A MUC4 TROAP PRICKLE2 ITGA10 CAP2 FKBP4 NR2F2 GLT8D2 PEPD ACOT12 TPM1 MELK AK2 HACD1 RNF126 HYLS1 WDR7 EHBP1 NRIP3 TMEM26 PUS7 TRAK1 TM9SF2 KCTD20 SAMD9 CCNB1 ALDH1A1 SS18 TMBIM1 ZNF551 RALY COMMD5 HARBI1 KIFC1 UBE2Z GRB14 BEX3 CHCHD4 LOXL1 SMARCD2 MPDZ GLIS3 VCL RABGGTA KIF14 JOSD1 TNS1 ACKR3 CFH KIF18A ICA1 ZNF30 WDR55 C11orf68 OSR2 EP300 NBPF3 PAPSS2 NUF2 LIPA DNAJB2 PCNX1 ERAL1 GTF3C2 MLLT6 IQCK SIRPA HOXA6 EDNRA ITPKB AFF3 ABTB1 EXD2 SRFBP1 SLC43A3 SEC31A ZNF514 KCNS1 ECE2 KIF26B ARHGEF2 TAOK1 SOBP STX2 PPIC LATS2 OSGEPL1 SAMHD1 RHNO1 CCDC191 CWC25 FEM1A USP14 TATDN2 SZRD1 HMGB2 CST3 CD58 DENND10 SPAG16 TOP2A MRPS6 TSPAN5 UTP23 DIP2B SMG5 ZNF451 HOXD12 PDLIM2 GSTM1 IRAK2 CXCL12 BDKRB2 HOOK1 BEX4 IGFBP5 KCTD18 ASPM RIMKLB ALPK1 HMMR BHLHE22 CD163L1 CCNB2 CKAP2 ZNF18 MAD2L1 JARID2 RELB SPATA2L MPC1 RTCB RUNX1T1 IRS1 IPO9 PIDD1 WSB1 SLC41A2 AURKA ZNF526 B4GALT3 ISG20L2 HNMT MAP2K4 TRIM6 SULF2 UBE2E3 HNRNPR RUSF1 CSNK1A1 ZC3H8 ZNF654 LAS1L CPS1 CACNA1G BABAM2 ADORA2B TAF1 ZMYM5 ARHGEF19 LARP6 LURAP1L NR2F1 EIF5 IER3 TPGS2 PDCL REXO4 CTNND1 COL13A1 MRPL17 CERS6 FAM3A CSPG4 C6orf47 PTPN21 MRPS18A GLI2 PPARGC1B MYL9 SMUG1 RUNX1 B4GALT7 ANO9 LRRC32 PCDHGB6 DDX39A STAG2 MGAT4B PEX5 ADAMTSL4 FBXO32 PRTFDC1 NBPF11 QDPR CANX MXRA5 APBA3 ACOX2 TTC32 BUB1B CXXC1 FAM117B PAK2 ABCC4 USP46 SIPA1 SPNS1 RPL7A PTH2 BRD3 GARNL3 LEMD2 FZD4 F12 SALL1 NRCAM ANKRD36B MTFP1 PHF20L1 SCMH1 APCDD1L ZNF423 SPIN1 TERF1

Column: 1471-2164-13-190-S1.xls-setH-GeneID
Genes (891): REXO4 C2CD4B JOSD1 CCNO MAGT1 MYL9 LACTB EFNB2 SEC22C CLEC14A EXO5 SPIN1 RNASEH1 NDC80 SUPV3L1 ZNF155 AMPH CKAP2 TBX18 USP30 PPFIBP2 WTAP MND1 RPL4 RBFOX2 RAB5C GTF2E2 PITX1 TSEN34 CLOCK SNTB2 TMEM26 OAF EBAG9 INTS12 IGF2BP3 GSTM1 MINDY1 TMEM14B IDH1 EDNRA BRD9 ATP2C1 FOS NAMPT TNFSF15 SLC6A6 TOP2A DSTN C6orf47 ADORA2A ZMIZ2 TRIM8 P2RY11 HOXA9 PRKX TRIP13 GATAD1 S100A2 ASXL1 WDR82 PRDM8 PARPBP HARBI1 SLC9D1 ACOX2 HMGB2 MFSD8 CCDC25 PID1 ARF4 ARAP3 LEPR LMOD3 ZNF577 ATP6V1E1 CASP6 GLRB DHX37 DHFR TAF9 FCAR MELK UPK3B NBPF11 DTNA SOS1 HTRA1 CENPK DCTN5 KIF23 NR2F2 EXOSC10 CXorf38 POMGNT2 PCLAF KIF11 RSL1D1 ALDH1A1 GAB2 HOOK1 TFAP2C PIK3CA STEAP3 CSTA SERTAD2 TPD52L2 NFIA LRFN5 LUM WDFY1 ANAPC5 TMBIM1 CACNA1G STAG2 TNFRSF10B HJURP ASB9 MBD4 SQOR KIR2DS4 IRX5 ZNF483 TMEM89 TOPORS LSS PHAX STARD7 TCF20 HSD17B6 RUMY4 CSNK1A1 DDIAS TERF1 UBL4A WDR7 TOR1A CPNE1 BMS1 BCL2L11 CTR9 GALNS CD58 HOXD12 CSNK1G2 NUSAP1 DDX17 MTX2 TRIM46 TAMM41 SERTAD3 GTF3C2 BCAS1 MCM10 BRD3 PSMB7 ZNF69 BRD2 SNX27 F11R DTL TSEN2 IL13RA2 DEAF1 RBBP7 EXD2 RABGGTA AFF3 SEZ6L2 PTGES2 XRCC2 CXXC1 HOXA13 ARHGEF19 BEX4 AURKA TOMM22 AMACR SATL1 YWHAH ILRUN EP300 STX3 DRAM1 PRICKLE2 TPM1 DPAGT1 MAPK10 CD163L1 SLC19A3 SNX7 FAM171A1 LRRFIP1 MAMLD1 ZGPAT DIP2B CLEC2D MAP3K4 CC2D2A TNIP1 ATP11B RPUSD4 CFH UBC IER3IP1 SIRPA HDHD5 ZCWPW1 FAM167A NOX4 WFDC1 PTGES3 UBE2Z NINJ1 DOP1A CNIH3 EDNRB CEP19 KDM4D CFAP44 PPT1 ADAMTS1 MAGOHB DPYSL4 LPP LAS1L RAB40B VEGFA ZNF627 KHNYN OLFML1 TMEM200A ITGA10 ERH MUC1 SLC2A12 HACD2 SP5 CPM MCM4 FHOD3 RFTN1 SPAG16 ITPRIP EPHX3 IL33R RPL9 METRNL FKBP14 KCNS3 ANKFN1 HOXA6 ZNF654 PARK7 CCDC110 ADH4 LSMEM1 LAYN EDA2R BARD1 PRELID3B B4GALT3 AMMECR1L BHLHE22 ATRN IFT74 H2AZ1 SRP68 C19orf12 LRRC40 LURAP1L SATB2 LRRC32 APOBEC3B GSDMB NSMCE2 NR4A3 ENSA P4HA2 SLC25A26 OSBP APPL1 RHOA KIF1B VPS37D UPF3A RIMKLB TDRD1 MAP2K4 CTSL ABCC10 GBE1 ERI1 RPS6KA2 DNAJB14 H2AX ZNF423 ZNF202 WIPI1 ABCF1 HPS3 GNRH1 FLG2 TMTC3 ST3GAL3 CCNA2 IQCK LOXL1 CDKN3 DNASE1L1 TATDN2 POGLUT3 ACOT12 EHBP1 ALDH4A1 TICAM1 TBL2 PLPP1 USP2 CDK6 NRP1 YEATS4 NUF2 DDX39A PLAUR MMP2 IRAK2 THBS2 AK2 RFX7 TADA3 ZNF684 IPO9 ZNF18 CAT HOXA5 LYRM4 TTC32 SAMHD1 COL15A1 PELI2 WFS1 MYO3B MLLT11 PREB MEDAG IL24 USP14 RTCB KCNS1 RALY BUB1B GLT8D2 PSMC6 KIF20A OSR2 UBE2E2 TSPAN5 SLC25A14 AMPD3 HMGA2 AP3M2 ADPRM FUT6 OAS2 RASSF9 PCNX1 RHOJ LEMD2 HIGD1A AUH PRKRIP1 GGA1 ZBTB20 TFG TRMT1 SOCS4 TRIM9 CAPNS1 FZD2 A4GALT DNAJC13 ELK1 CHRNA10 SUMO1 DENND10 SPHK1 RAB11FIP5 DUSP19 ATF5 SCML1 PLEKHA5 EFCAB11 TRAPPC2L ARSG TROAP SMARCD2 SORBS1 XPNPEP1 NCAPD2 MRGPRF RNF126 CASP9 BUB1 GDPD1 FAM219A SHROOM4 LARP6 ARHGEF2 TBC1D24 CEP250 IRAK3 SETBP1 MON1B UBE2T COL3A1 NMT1 FKBP1A MCM6 UGGT1 KIF18A SECISBP2 CYP26A1 GARNL3 CERS5 ADRA1A LRG1 PDGFD AURKB NKAPD1 MED6 LARS1 ZBTB4 ZNF175 FAM217B TRIM23 ARMCX1 NRCAM KIF4A TMEM107 ANO9 GTF2H1 ZNF787 CDKN1A ADGRG1 MORC4 STARD4 GLI2 EIF3D INO80E PITPNB COA8 MYLK BIRC5 TRIM52 NUDC GLIS3 NBPF3 ERAP2 CA12 DOCK1 NSL1 ATP2B1 SDHAF3 FBXL20 LIG3 ORC3 HMMR SLC43A3 METTL21A CCDC68 MPZL1 MIA2 GALK2 EXTL2 NEDD4 ZNF91 DBN1 SAMD14 SRGAP3 PRAMEF9 PSRC1 VAV2 PARP1 GALC ZXDC JAZF1 PIMREG UIMC1 MMP7 ANLN GLB1 PPP3CC PBRM1 DACT1 PDPN BRD1 ZNF134 LY6E RIPOR1 PPARGC1B PSMC3IP BBX SNPH TDP1 TPX2 PLK1 CCL20 TPGS2 BTN2A1 CREBRF DNER VWCE ISM2 GABARAPL1 PUS3 LATS2 RNF212 XPNPEP3 LAPTM4B LXN SLC2A6 SLC8B1 SMAP2 TEX10 SLC11A2 HYLS1 FKBP4 TRAK1 BEND6 DENND2A GNAI1 POLR3B CD247 ANGEL2 ZNF34 FADS2 CYB5R2 DHX34 ORC1 CENPF KIDINS220 HOXA10 PRRG4 GRB10 HAGH PNPLA4 BRPF1 CDCA2 RRM2 DCUN1D5 EFHD1 SAMD9 G3BP1 SLAMF9 NAE1 TP53BP2 PIM2 KIF26B RACGAP1 B3GALNT1 ZDHHC9 SLC26A1 TIFA MAD2L1 SH3KBP1 KHK SPMAP2 PCDH10 MUC4 RCBTB2 TCF4 OLFML3 RELB SELENON SCD5 ZNF549 RAD23B EEF1B2 ANKMY2 PITPNA TRPC4AP TICRR BET1 PKN2 PEG10 OSGEPL1 KIF14 RUNX2 EIF6 TRIM13 MTFP1 FAM110B CKAP2L NHLRC3 NUDCD2 IL19 SSBP3 HACD1 COL23A1 INHBB LIAS TAOK1 KCTD20 RSF1 CXXC5 BCL7B DENND3 RSPO3 PKIG ZNF148 EID2B PBK PLK4 NCAPG MRPL17 RSU1 CDCA8 E2F6 SMPDL3A GRIPAP1 UBE2E3 METTL16 CHCHD4 MRRF B4GALT7 YWHAB ATP1B3 FZD4 CCNB1 COMMD5 PDIA5 UBE2C BNIP5 SEH1L TMEM51 NRIP3 FAAP24 BID SS18 SGPL1 AKR1C3 ELP2 ZNF337 CENPA ZFHX4 CHEK1 DDX18 TTC9C GASK1B MYCBP2 SKP2 NEDD9 CASP1 GGCX TRIM7 THUMPD2 MAX AFAP1 SIN3A CBX6 SLC26A11 H3C8 VCAN COL11A1 RPL7A ALDH6A1 YY1AP1 SZT2 CNOT1 SLC26A6 APBA3 ENTPD7 TJAP1 ANXA5 ADI1 ZC3HAV1 JMJD6 SZRD1 RAD51AP1 CDCA3 GRHL3 MYO1D TCF12 RNF144B LMCD1 HNRNPC STMN1 LIPA CXCL12 BDKRB1 SGCD TRIM6 KIFC1 ABHD2 MRPS18A MXRA5 COPG2 OIP5 UTP23 ACTN4 TMEM17 ZMAT3 CNOT12 MTMR12 PRIM1 HNRNPH3 EIF2B5 GID8 RAB30 GALM ANKZF1 SEMA3E FOXF2 CGNL1 COL21A1 DNAJA4 RASL11B STIL SYNJ2 METTL5 KIFBP MIMS2 G0S2 MNS1 LRR1 IFNAR1 FERMT3 COQ10B DNAJA1 MGAT2 WIPF1 CLDN12 KIF15 HSPA2 BLZF1 SYNC PTGES WSB1 PAPSS1 SERTAD1 ALPK2 PSTPIP2 DLGAP5 CCDC102A MLLT6 CSDC2 PSIP1 TNFRSF10D DPT HNMT CDH11 CCNB2 TRMT10C DLL1 RNASEL PDLIM4 ANXA11 GRAMD1A FMO4 GPAM NDUFAF5 DCLRE1C ERCC6L WLS EIF1AX SAMD4B CHRNA5 EIF5 ATP8B4 RHNO1 RPS4X SMC4 CREB1 SIPA1 KLHL25 STX2 USP1 UNC5B SLC6A15 PPP6R3 RBM33 ZNF706 PPP1R3F ARRDC2 ZBTB45 DNM1L WDR55 SLC2A10 ANTXR2 BDKRB2 C11orf68 RUNX1T1 RPL17 HNRNPA2B1 NEK2 SDSL ADH1B SAPCD2 ASPM VGLL3 ATPAF1 KRTAP19-7 POLDIP3 MGST1 DSN1 FBXO30 ASB7 KNTC1 JARID2 ZMYM5 ZSWIM4 FAM219B RPL21 MEIOB SOD2 NR2F1 ELK3 PARP2 KLK7 SLC41A2 POFUT1 IGFBP5 DBR1 ZNF551 SYNE2 PRSS23 PEX5 CHD1L S100A16 LRRC49 CDC25C MUTYH TBC1D7 TACC3 ARSK ACKR3 INPP5A CFHR2 LIX1L CEP55 FOXM1 FBXW7 CERS6 HNRNPR ANTXR1 ZNF394 CEP112 NEDD4L SCN9A FGR ACVR1 CD151 PSMD4 AMOT INTS10 TTC3 DOCK5 SYTL2 VCL EYA1 BCL7C APCDD1L HSPBAP1 SSX2IP ITPKB ATXN1 MPC1 TSHZ1 BACE2 GTPBP8 HMG20A HNRNPU TTK CDCA5 FAM133B PRC1 SLC9A1 TNFRSF1B ZNF500 SRSF5 ENPP2 HAPSTR1 SMIM3 HDAC9 SRPRA PDLIM2 PDE5A SQSTM1 SPSB1 NTNG1

Column: 1471-2164-13-190-S8.xls-105_genes-CREB3L2
Caption: 1 (TP53INP1), etc. The significant biological processes of the 105 genes (See Additional file **8**)  Additional file 8Genes with large connectivity differences between networkC and networkD at 3 h  Click here for file
Genes (102): HACD1 RTCB BDKRB2 RIPOR1 NINJ1 CD151 OAF RAB25 ABCA1 ATG10 SPRY2 FOXO1 FNTA DPAGT1 MTCP1 ACTRT1 PRTFDC1 MXD1 EIF3F POMGNT2 ZNF18 FRMD4A STING1 WDFY1 UBC TP53INP1 YY1AP1 CDKN1A FAM110B SLC2A5 COL17A1 RFNG NUDCD2 PPP2R2C RPP40 ACADVL G6PC3 EIF1AX PPFIBP2 PSMG1 GGCX MUC1 PAFAH1B3 URM1 VHL RB1 RNLS MLLT11 PITX1 MME MRPL24 TNPO1 ZFYVE9 ALG5 FYN EIF3D MAML1 JARID2 LLPH MRPS18B GTPBP8 BCAT2 VGLL3 IFNAR1 ATP2C2 KDELR2 TMEM177 GPRC5A TENT5A DNAJC19 TTLL1 UQCR10 ERAP2 NPLOC4 OIP5 PRORP FAM219A SKP2 PSRC1 UBL7 VDAC1 EIF5 PGM1 TNFAIP8 RND3 PTS AP2S1 CFAP44 CEBPG CCNG2 TCF20 CEP19 DNAH6 AKAP13 HSD17B1 PCLAF HOXA10 SIN3A COMMD4 ZFP36 CDIN1 STAT3

Column: 1471-2164-13-190-S8.xls-29_genes-ABCA1
Genes (28): MLLT11 DPAGT1 RND3 EIF1AX FNTA CREB3L2 AP2S1 RNLS MRPL24 RFNG VGLL3 FOXO1 BDKRB2 DNAJC19 EIF3D CCNG2 RIPOR1 OAF PPP2R2C TTLL1 GTPBP8 CEBPG FAM110B PSMG1 RTCB URM1 UQCR10 PAFAH1B3

Column: 1471-2164-13-190-S2.xls-31genes-genename
Caption: Additional file 231 low topological overlap genes between netCD1 and netCD2 and 14 low topological overlap genes between netGH1 and netGH2  Click here for file
Genes (29): PDPN RASSF2 HAPLN3 CCDC89 DHRS4 ZSWIM4 SMYD3 LOXL1 COL6A2 UBC EIF1AX DBR1 HYLS1 SORBS1 DHX37 SYT7 TACC2 KDELR3 MRPS18B MXD1 DCUN1D5 HOXA10 SRGN DCAF12 CSRNP1 JARID2 F11R AZIN1 RAB11FIP5

Column: 1471-2164-13-190-S6.xls-22_genes-SNAP25
Caption: connectivity difference between dose 0–10 cGy and dose 0–100 cGy networks (See Additional file **6**)  Additional file 6Genes with large connectivity differences between netEF1 and netEF2 at 8 h  Click here for file
Genes (21): PATJ ZBTB20 SHROOM4 SERPING1 HNMT MND1 CDC25A CHEK1 METTL21A ZNF395 BRCA1 PPFIA4 IL33R HSD17B6 BHLHE41 PRKX SLC33A1 OIP5 MCM10 CYP4B1 C3orf52

Column: 1471-2164-13-190-S6.xls-16_genes-PPIL5
Genes (15): UBE2T G6PC3 HARBI1 TDRD1 VWCE PHAX ALDH1B1 RPL26L1 MECR VRK1 ENAH ACTRT1 SMAP1 MYO3B MIX23
